Paper: PMC6331247
Gene lists read by software from the paper's tables and supplementary files (Rummagene). Names were converted to human gene symbols, whatever the organism studied; row order is not kept.

Column: v1.xml-Table_1-Exonic_SNP
Genes (8): ABCA7 CD33 CELF1 CLU CR1 HLA-DRB5 MS4A6A ZCWPW1

Column: v1.xml-Table_2-Closest_gene
Genes (7): BIN1 CELF1 EPHA1 HLA-DRB5 MS4A6A PTK2B ZCWPW1

Column: v1.xml-Table_2-Gene
Genes (11): AGPAT1 BIN1 MS4A4A MS4A6A MYBPC3 PILRB PTK2B PVRIG TRIM35 TRIM4 ZKSCAN1

Column: v1.xml-Table_3-Gene_expression
Genes (5): AK9 DLGAP1 EID2B IER2 NETO1
